Paper: PMC12315441
Source: Rummagene, which extracts columns of genes from supplementary tables. Genes are given as human symbols even where the study used another organism, and not in the table's order.

Column: 13287_2025_4528_MOESM4_ESM.xlsx-Sheet2-Gene_name
Genes (256): TTYH3, MGAT1, ADRM1, PPIL1, OXSR1, HEBP1, DKK1, FBLN1, RBBP7, ERAP1, IPO9, ASNS, CTCF, MCM7, BDH2, SSRP1, UFL1, SMG9, BUB3, DUT, CDC26, ERO1A, TTC4, LRP10, NLE1, UBR5, FKBP9, RIN1, PDIA5, EIF3E, SARNP, BAG2, FEN1, GGH, STMN1, RAI14, INF2, EXOC4, JUN, AKAP9, TOP2B, YRDC, ACLY, WNK1, VASP, ACOT9, RBBP4, WASL, GIPC1, H2AJ, ANXA6, CRIM1, PRDX3, EIF2D, PSIP1, FUBP3, RBM14, NUMB, STRN, NUMA1, SLK, SF3B5, AP2A1, JAK1, PPM1G, CPT1A, IPO4, PARP1, GBP1, ILF3, NASP, CBX5, PLOD3, UBE2N, AKT1, CHID1, OPA1, NUP50, ICAM1, CD109, NUP93, DHRS7, RAC1, WDR43, PLOD2, PTK7, FLNC, SREK1, HMGB1, PDE12, ERP44, PNPT1, DOCK7, OVCA2, COPG1, UBR4, CRTAP, MYOF, RAPH1, MRE11, GGT5, SP100, UFM1, SMAP1, CSDE1, AAAS, VASN, MED8, RBP2, SPG21, UAP1, GSK3B, RBX1, PLOD1, CLIC1, MCM2, COX5B, NUDT4, G3BP2, ROMO1, MYH9, RRS1, PPIA, ANXA5, ACACA, PHB1, TKT, IPO11, TES, PPCS, U2AF2, MXRA7, PSME1, AKT2, OSTF1, SFXN1, RAB8A, UCHL5, LACTB, TF, VDAC3, RNF14, GBF1, STRN3, VAMP5, CREB1, HSPB6, BCAR1, ASF1A, WDR1, XPO1, RHOG, TIPRL, GIT2, EIF3J, RSRC2, COA3, KCMF1, CEBPB, PLCB3, RFC3, LSM7, GSTP1, PRPS1, TWF2, LSM6, ANXA1, HYOU1, SYNC, ANXA4, PTX3, FLII, PPIE, HMGB2, ERH, ABCF3, DRG2, TWF1, FSCN1, BRD4, SCRN1, TFPI2, FKBP8, AP1B1, CLIC4, NCDN, RALA, PYGL, PQBP1, STAT2, RO60, LPXN, USP9X, VRK1, CMBL, NTPCR, PGK1, ACAP2, ACSL1, TFAM, WIPF1, NID1, ASCC2, ITM2B, MTHFS, AP2B1, PGM1, XPOT, GNAI3, PSMD5, CISD2, VDAC2, RFC2, FUBP1, PPME1, P4HA1, EDC4, PPIB, CAND1, UBE2Z, SMC2, PPM1B, VDAC1, FAS, ACTB, RND3, ACSL4, FBN1, WDR3, LAMC1, AP1G1, MIA3, USO1, ANXA7, HCFC1, RRAS, PEA15, CDK6, LETM1, CAP1, NOP58, G6PD, TOE1, COX19, FAM3C, P4HA2, NDRG1, ATAD1, G3BP1, PDXK, TXNIP, LMNB1, LARP4, PALLD, GPNMB, MYL9

Column: 13287_2025_4528_MOESM5_ESM.xlsx-Sheet1-genename
Genes (13): ZNF519, KDM2A, ZNF658, CMAS, DDX3X, ME3, PIN1, ARHGAP11B, CFLAR, EPC1, NUDT15, PDGFRB, ZBTB41
